Paper: PMC4786677
Source: Rummagene, which extracts columns of genes from supplementary tables. Genes are given as human symbols even where the study used another organism, and not in the table's order.

Column: ncomms10869-s2.xlsx-185_genes-Supplementary_Data1_RNA-seq_summary_for_the_185_human_mitotic_genes_upregulated_by_BRD3R_in_early_stages_of_reprogramming
Caption: Supplementary Data 1RNA-seq summary for the 185 human mitotic genes upregulated by BRD3R in early stages of reprogramming
Genes (185): ANAPC11 ANLN ASPM AURKA AURKB BIRC5 BLM BRCA2 BUB1 BUB1B CCNA1 CCNA2 CCNB1 CCNB2 CCNE2 CCNF CDC20 CDC25A CDC25C CDC45 CDC6 CDCA2 CDCA3 CDCA5 CDCA8 CDK1 CDK2 CDKN1C CDKN2C CDKN3 CDT1 CENPA CENPE CENPF CENPH CENPI CENPK CENPM CENPU CENPW CEP55 CEP78 CKAP2 CKS1B CKS2 CLSPN CPAP DHFR DLGAP5 DMC1 DSCC1 DSN1 E2F1 E2F2 E2F8 EPS8 ERCC6L EREG ESCO2 ESPL1 EXO1 FANCA FANCB FANCD2 FBXO43 FBXO5 FEN1 FGF4 FOXM1 GINS1 GINS2 GINS4 GPSM2 GTSE1 H2AX HAUS3 HAUS8 HELLS ID2 ID4 IQGAP3 ITGB3BP KIF11 KIF14 KIF15 KIF18A KIF18B KIF20A KIF20B KIF22 KIF23 KIF2C KIF4A KIFC1 KNL1 KNTC1 LFNG LIG1 MAD2L1 MAPRE2 MCM10 MCM2 MCM3 MCM4 MCM5 MCM6 MCM7 MCM8 MELK MIS18A MKI67 MND1 MYBL2 NABP1 NCAPD2 NCAPD3 NCAPG NCAPG2 NCAPH NDC80 NEK2 NEUROG1 NUF2 NUSAP1 OIP5 ORC1 ORC6 PAX6 PBK PCNA PIMREG PKMYT1 PLK1 PLK4 POLA1 POLD3 POLE2 PRC1 PRIM1 PSMB9 PSME2 PSRC1 PTTG1 RACGAP1 RAD51 RAD54L RANBP1 RBL1 RFC3 RFC4 RFC5 RGCC RPA1 RPA3 RPRM RRM2 SACK1D SGO1 SGO2 SKA1 SKA2 SKA3 SMC4 SPAG5 SPC24 SPC25 SPDL1 STIL SUV39H2 SYCP1 TACC3 TOP2A TPX2 TRIOBP TRIP13 TTK TUBB2A TUBB3 TUBB4B UBE2C UBE2S USP17L2 VRK1 WNT9A ZWINT
